Gene lists read by software from the paper's tables and supplementary files (Rummagene). Names were converted to human gene symbols, whatever the organism studied; row order is not kept.

Genes (10): GABRG2, IFIH1, KCNQ2, TSC2, SCN8A, AIFM1, RPGRIP1L, PCCA, TSC1, SCN9A
Column: main.nxml--Gene_name; main.nxml--Related_gene

Paper: PMC6888710
